Gene lists read by software from the paper's tables and supplementary files (Rummagene). Names were converted to human gene symbols, whatever the organism studied; row order is not kept.

Genes (52): AJM1 ALDH3A1 ARL8A B3GALT1 B3GAT3 BABAM1 CABP7 CAPNS1 CD22 DBT DCAF12 DDX49 DEPTOR DPP9 DYRK1A ERP29 EXOC6B FKBP4 GSDMA HDHD2 HECTD3 HNRNPA1 ICE2 LETM2 MBOAT4 MED12 MED30 MRGBP NCAPG OSTF1 PEMT PHOSPHO1 PIK3R3 PIP4K2C PLEKHA6 PLK1 POGK PPP1R12B PRPF8 SCGB1D4 SFT2D3 STARD4 SZT2 TEFM TIMM50 TMCO6 TPBGL UEVLD UNC119B ZBTB26 ZNF569 ZXDC
Column: 41588_2024_1754_MOESM4_ESM.xlsx-Supplementary_Table_9C_-_diffNO-Unnamed_4; 41588_2024_1754_MOESM4_ESM.xlsx-Supplementary_Table_9C_-_diffNO-Unnamed_5; 41588_2024_1754_MOESM4_ESM.xlsx-Supplementary_Table_9C_-_diffNO-Unnamed_6

Genes (49): ABCD4 ABHD14A ABHD14B ACAA2 ATP5F1C BRK1 C1orf162 CARMIL1 CDPF1 CFAP300 CPLANE2 DENR DRAP1 ENSA FAM32A FOXI3 FRK FSD1L GLRX2 GPR152 HLA-DOB HS2ST1 INAFM1 MED13L MYOZ1 OR1F1 OR51I2 PABPC1 PEX7 PIGL PLCB2 PLCD3 RFFL RNF7 RPLP0 RPUSD2 RTKN2 SMAD2 SPPL3 SPRYD3 TAP1 TCEA3 TOP1MT TPRKB TRMT11 TTC9B WHAMM ZC3H4 ZNF792
Column: 41588_2024_1754_MOESM4_ESM.xlsx-Supplementary_Table_9D_-_diffNO-Unnamed_4; 41588_2024_1754_MOESM4_ESM.xlsx-Supplementary_Table_9D_-_diffNO-Unnamed_5; 41588_2024_1754_MOESM4_ESM.xlsx-Supplementary_Table_9D_-_diffNO-Unnamed_6

Genes (75): ABHD13 ACACA ACADVL ADAD2 ADORA2A ALKBH6 ARHGAP12 ASB14 ASMTL ATXN1 BCAS4 BICDL1 CALHM5 CCDC74B CCK CD99 CDH15 CDR2L CEND1 CLDN7 CLINT1 CLK1 COL5A1 CYP51A1 DCTN5 DENND6B EPHA3 EPHX1 ETNK1 EVPL FAM53C FZD9 GPR160 HMGB3 IDE IGF2BP1 KANK1 LIPT2 LY6L MXRA7 NAA15 NRIP1 OR4D2 OTOS P2RY8 PABPC3 PLCXD1 PNPLA8 PPP2R3B PRKACG PSMG1 RANGAP1 RASAL2 SLC1A6 SLC38A12 SNAP25 ST14 STK32C TEDDM1 THADA TIMM44 TLR1 TMEM63C TPMT TRAPPC9 TXNDC16 UHMK1 UNC5A VAMP7 XG YJU2 ZDHHC22 ZDHHC3 ZDHHC4 ZEB2
Column: 41588_2024_1754_MOESM4_ESM.xlsx-Supplementary_Table_9E_-_diffNO-Unnamed_4; 41588_2024_1754_MOESM4_ESM.xlsx-Supplementary_Table_9E_-_diffNO-Unnamed_5

Genes (74): ABHD13 ACACA ACADVL ADAD2 ADORA2A ALKBH6 ARHGAP12 ASB14 ASMTL ATXN1 BCAS4 BICDL1 CALHM5 CCDC74B CCK CD99 CDH15 CDR2L CEND1 CLDN7 CLINT1 CLK1 COL5A1 CYP51A1 DCTN5 DENND6B EPHA3 EPHX1 ETNK1 EVPL FAM53C FZD9 GPR160 HMGB3 IDE IGF2BP1 KANK1 LIPT2 MXRA7 NAA15 NRIP1 OR4D2 OTOS P2RY8 PABPC3 PLCXD1 PNPLA8 PPP2R3B PRKACG PSMG1 RANGAP1 RASAL2 SLC1A6 SLC38A12 SNAP25 ST14 STK32C TEDDM1 THADA TIMM44 TLR1 TMEM63C TPMT TRAPPC9 TXNDC16 UHMK1 UNC5A VAMP7 XG YJU2 ZDHHC22 ZDHHC3 ZDHHC4 ZEB2
Column: 41588_2024_1754_MOESM4_ESM.xlsx-Supplementary_Table_9E_-_diffNO-Unnamed_6

Genes (128): ABHD13 ACADVL ADAD2 ALKBH6 ASB14 ASMTL ATIC ATL3 ATP5MC2 ATP6V1B2 ATXN1 BCAS4 BICDL1 C1orf210 C1orf53 C2orf69 CAND2 CCDC24 CCDC74B CCK CD164 CD99 CDH15 CDK8 CDR2L CEND1 CLDN7 CLINT1 COL27A1 CORO1C COX14 DENND6B DLK2 DNAJB6 DPPA2 DTD2 EFNB1 EIF4EBP1 EPHA3 EVPL EXT2 FAM53C FHOD1 FUOM FZD9 GLDN GNG2 GOLPH3 GPAT4 GPR160 GPRC5C GSTA3 GSTM4 HAUS4 HMGB3 IDE IFT88 IGF2BP1 IL3RA ITFG1 KANK1 KIFC1 KLHL7 LAMTOR2 LAMTOR4 LIMK2 LY6L MFAP4 MKKS MXRA7 NAA15 NCAPH NIPA2 NRIP1 NTF4 OTOS P2RY8 PABPC3 PIANP PITPNM1 PLCXD1 PNPLA8 PNPO PPP2R3B PPP2R3C PSMG1 RANGAP1 RASAL2 RBAK-RBAKDN RBBP9 RIMOC1 RNF130 RNF144B RPL19 RPS24 RSRC1 SCAP SEBOX SHOX TEDDM1 TFB2M THADA TIMM44 TLR1 TMED7 TMEM222 TPPP2 TRAPPC9 TRIM28 TSFM TSPAN4 TXNDC11 UBA52 UGT8 UHMK1 UNC5A USP19 USP39 UTP14A VAMP7 WBP11 WBP2 XG YJU2 ZDHHC3 ZDHHC4 ZEB2 ZSCAN26
Column: 41588_2024_1754_MOESM4_ESM.xlsx-Supplementary_Table_9F_-_diffNO-Unnamed_4; 41588_2024_1754_MOESM4_ESM.xlsx-Supplementary_Table_9F_-_diffNO-Unnamed_5

Genes (127): ABHD13 ACADVL ADAD2 ALKBH6 ASB14 ASMTL ATIC ATL3 ATP5MC2 ATP6V1B2 ATXN1 BCAS4 BICDL1 C1orf210 C1orf53 C2orf69 CAND2 CCDC24 CCDC74B CCK CD164 CD99 CDH15 CDK8 CDR2L CEND1 CLDN7 CLINT1 COL27A1 CORO1C COX14 DENND6B DLK2 DNAJB6 DPPA2 DTD2 EFNB1 EIF4EBP1 EPHA3 EVPL EXT2 FAM53C FHOD1 FUOM FZD9 GLDN GNG2 GOLPH3 GPAT4 GPR160 GPRC5C GSTA3 GSTM4 HAUS4 HMGB3 IDE IFT88 IGF2BP1 IL3RA ITFG1 KANK1 KIFC1 KLHL7 LAMTOR2 LAMTOR4 LIMK2 MFAP4 MKKS MXRA7 NAA15 NCAPH NIPA2 NRIP1 NTF4 OTOS P2RY8 PABPC3 PIANP PITPNM1 PLCXD1 PNPLA8 PNPO PPP2R3B PPP2R3C PSMG1 RANGAP1 RASAL2 RBAK-RBAKDN RBBP9 RIMOC1 RNF130 RNF144B RPL19 RPS24 RSRC1 SCAP SEBOX SHOX TEDDM1 TFB2M THADA TIMM44 TLR1 TMED7 TMEM222 TPPP2 TRAPPC9 TRIM28 TSFM TSPAN4 TXNDC11 UBA52 UGT8 UHMK1 UNC5A USP19 USP39 UTP14A VAMP7 WBP11 WBP2 XG YJU2 ZDHHC3 ZDHHC4 ZEB2 ZSCAN26
Column: 41588_2024_1754_MOESM4_ESM.xlsx-Supplementary_Table_9F_-_diffNO-Unnamed_6

Genes (112): ABR ANKAR APOBEC3D ASB8 ATP13A1 ATP6V1B2 C2orf68 CAMK1D CAMK2G CDC20B CEACAM5 CENPX COL23A1 CORO1C CRIPT CXCL16 DAB2IP DAPK1 DDX39A DEF8 EGLN2 ELP6 FAM162B FAM234A FBXO15 FNBP1 FXYD2 GPBP1 GPR26 GRAMD1C GREB1 HINFP HOXA3 IBA57 IFT46 IL17REL IQCN KCNIP2 KCTD2 KIF19 KIF26B KRTAP9-6 LETM2 LRP10 LRRC75B LYVE1 MAP3K6 MAPK8IP2 MCEE MED14 MEN1 MLLT3 MREG MRPL48 MTA1 MYH7B NCF4 OSGEPL1 OTULINL PAQR6 PCDHB1 PDE6G PHF1 PICK1 PRSS16 PRX PSEN2 PTH1R PTPA PUS1 RAD23B RNF26 RPP25L RRAGD RRP8 RUBCNL SACK1C SANBR SCAF11 SHF SLC25A32 SMAGP SNRPD3 SPATA33 SRARP SRD5A1 STAB1 SYCN TBC1D2 TCEA2 TCEA3 TFAP2E TLCD3A TMCO6 TMEM128 TMEM151B TMEM222 TMEM253 TOPAZ1 TTF1 TTPAL TUBGCP6 UBE2J2 UBOX5 VDAC2 ZC3HAV1L ZFPL1 ZKSCAN2 ZNF35 ZNF684 ZNF835 ZSCAN2
Column: 41588_2024_1754_MOESM4_ESM.xlsx-Supplementary_Table_9G_-_diffNO-Unnamed_4; 41588_2024_1754_MOESM4_ESM.xlsx-Supplementary_Table_9G_-_diffNO-Unnamed_5

Genes (111): ABR ANKAR APOBEC3D ASB8 ATP13A1 ATP6V1B2 C2orf68 CAMK1D CAMK2G CDC20B CEACAM5 COL23A1 CORO1C CRIPT CXCL16 DAB2IP DAPK1 DDX39A DEF8 EGLN2 ELP6 FAM162B FAM234A FBXO15 FNBP1 FXYD2 GPBP1 GPR26 GRAMD1C GREB1 HINFP HOXA3 IBA57 IFT46 IL17REL IQCN KCNIP2 KCTD2 KIF19 KIF26B KRTAP9-6 LETM2 LRP10 LRRC75B LYVE1 MAP3K6 MAPK8IP2 MCEE MED14 MEN1 MLLT3 MREG MRPL48 MTA1 MYH7B NCF4 OSGEPL1 OTULINL PAQR6 PCDHB1 PDE6G PHF1 PICK1 PRSS16 PRX PSEN2 PTH1R PTPA PUS1 RAD23B RNF26 RPP25L RRAGD RRP8 RUBCNL SACK1C SANBR SCAF11 SHF SLC25A32 SMAGP SNRPD3 SPATA33 SRARP SRD5A1 STAB1 SYCN TBC1D2 TCEA2 TCEA3 TFAP2E TLCD3A TMCO6 TMEM128 TMEM151B TMEM222 TMEM253 TOPAZ1 TTF1 TTPAL TUBGCP6 UBE2J2 UBOX5 VDAC2 ZC3HAV1L ZFPL1 ZKSCAN2 ZNF35 ZNF684 ZNF835 ZSCAN2
Column: 41588_2024_1754_MOESM4_ESM.xlsx-Supplementary_Table_9G_-_diffNO-Unnamed_6

Genes (140): ABCF2 ACOT9 ADARB1 AGPAT1 AIF1L AMIGO3 APRT ARX ATP11B ATP5PF ATP6V1B2 BEND2 BICDL1 BRD2 BRD9 BTRC C1orf21 CABP5 CASP9 CCK CD248 CDC23 CELF1 CHSY1 CLINT1 CSTF3 DIDO1 DLAT DNAJB1 DUSP3 EDC3 EDRF1 EIF1 EWSR1 FABP3 FAM117B FAM174A FBXL15 FBXW9 FCGR1A GALK2 GAS2L2 GFRA4 GFY GGH GJA1 GJA8 GLDN GNG12 GRM4 GTPBP8 GZMM H2BC18 HAUS6 HLA-B HNRNPD HPS1 INHBE INO80 ISG20L2 JRK KAT8 KDM7A KDSR KMT5A LARS2 LIMS1 LRRC56 MAP3K14 MKKS MPP1 MRPL49 MYT1L NCOR1 NEDD4 NME9 NRIP1 OPHN1 OR10G2 PALD1 PDIA5 PELI3 PHOX2A PPWD1 PROCA1 PRPS1L1 PRSS16 PSMC6 RAD52 RANBP1 RARRES2 RBAK-RBAKDN RBM34 REXO5 RFPL2 RFX5 RNASE11 RO60 RPS15 RYK SCGB1D4 SCML2 SDHAF1 SERTAD1 SLC2A3 SLC38A7 SLCO4C1 SMPDL3A SPATA4 SPINT1 SPTLC1 ST3GAL1 STAU2 STYX SULT1A1 SUPT20H SYBU SYMPK TESK1 TIMM44 TMED7 TMEM141 TPCN2 TROAP TTC9B TXNDC5 UBE2J2 UBIAD1 UGDH USP4 XG YTHDC1 ZBTB39 ZC3HC1 ZFYVE19 ZNF492 ZNF587B ZNF836 ZSCAN26 ZSCAN9
Column: 41588_2024_1754_MOESM4_ESM.xlsx-Supplementary_Table_9H_-_diffNO-Unnamed_4; 41588_2024_1754_MOESM4_ESM.xlsx-Supplementary_Table_9H_-_diffNO-Unnamed_5

Genes (139): ABCF2 ACOT9 ADARB1 AGPAT1 AIF1L AMIGO3 APRT ARX ATP11B ATP5PF ATP6V1B2 BEND2 BICDL1 BRD2 BRD9 BTRC C1orf21 CABP5 CASP9 CCK CD248 CDC23 CELF1 CHSY1 CLINT1 CSTF3 DIDO1 DLAT DNAJB1 DUSP3 EDC3 EDRF1 EIF1 EWSR1 FABP3 FAM117B FAM174A FBXL15 FBXW9 FCGR1A GALK2 GAS2L2 GFRA4 GFY GGH GJA1 GJA8 GLDN GNG12 GRM4 GTPBP8 GZMM H2BC18 HAUS6 HLA-B HNRNPD HPS1 INHBE INO80 ISG20L2 JRK KAT8 KDM7A KDSR KMT5A LARS2 LIMS1 LRRC56 MAP3K14 MKKS MPP1 MRPL49 MYT1L NCOR1 NEDD4 NME9 NRIP1 OPHN1 OR10G2 PALD1 PDIA5 PELI3 PHOX2A PPWD1 PROCA1 PRPS1L1 PRSS16 PSMC6 RAD52 RANBP1 RARRES2 RBAK-RBAKDN RBM34 RFPL2 RFX5 RNASE11 RO60 RPS15 RYK SCGB1D4 SCML2 SDHAF1 SERTAD1 SLC2A3 SLC38A7 SLCO4C1 SMPDL3A SPATA4 SPINT1 SPTLC1 ST3GAL1 STAU2 STYX SULT1A1 SUPT20H SYBU SYMPK TESK1 TIMM44 TMED7 TMEM141 TPCN2 TROAP TTC9B TXNDC5 UBE2J2 UBIAD1 UGDH USP4 XG YTHDC1 ZBTB39 ZC3HC1 ZFYVE19 ZNF492 ZNF587B ZNF836 ZSCAN26 ZSCAN9
Column: 41588_2024_1754_MOESM4_ESM.xlsx-Supplementary_Table_9H_-_diffNO-Unnamed_6

Genes (90): ABCF2 ADARB1 ALDH1B1 ANAPC1 AP1G1 ARHGEF4 ARMH4 ATP5PF B9D2 BAHD1 BIK BIRC5 BOK CAPN10 CDC42EP4 CDRT15 CFAP184 CSF3 CTSA DBNDD2 DOP1A DPYD DR1 DRC1 DYNLL2 ELAVL3 ELF4 EML5 FAM117B FBXL13 GADD45B GAS2L2 GJA1 GNG13 HLA-E HNRNPD IL6 INO80 IRX4 KATNIP KLF15 LANCL3 LCN15 LIN9 MCMDC2 METAP1D MLLT6 MOGAT1 MPP1 MRPS6 MSMO1 MTSS1 MYT1L NAPRT NCOR1 NEMF NUP107 OTX1 PABPC4 PARP12 PHOX2A PIP5KL1 PPWD1 PRB1 PROSER2 PRSS16 PSMC6 RAB40AL RASA1 RASL11B REXO5 RNASE1 SACK1E SHC3 SLC2A3 SMIM15 STAU2 SYBU TESK1 TMEM169 TTC9B TULP3 TUT7 XG YTHDC1 ZC3HC1 ZNF234 ZNF492 ZNF836 ZSCAN1
Column: 41588_2024_1754_MOESM4_ESM.xlsx-Supplementary_Table_9I_-_diffNO-Unnamed_4; 41588_2024_1754_MOESM4_ESM.xlsx-Supplementary_Table_9I_-_diffNO-Unnamed_5

Genes (89): ABCF2 ADARB1 ALDH1B1 ANAPC1 AP1G1 ARHGEF4 ARMH4 ATP5PF B9D2 BAHD1 BIK BIRC5 BOK CAPN10 CDC42EP4 CDRT15 CFAP184 CSF3 CTSA DBNDD2 DOP1A DPYD DR1 DRC1 DYNLL2 ELAVL3 ELF4 EML5 FAM117B FBXL13 GADD45B GAS2L2 GJA1 GNG13 HLA-E HNRNPD IL6 INO80 IRX4 KATNIP KLF15 LANCL3 LCN15 LIN9 MCMDC2 METAP1D MLLT6 MOGAT1 MPP1 MRPS6 MSMO1 MTSS1 MYT1L NAPRT NCOR1 NEMF NUP107 OTX1 PABPC4 PARP12 PHOX2A PIP5KL1 PPWD1 PRB1 PROSER2 PRSS16 PSMC6 RAB40AL RASA1 RASL11B RNASE1 SACK1E SHC3 SLC2A3 SMIM15 STAU2 SYBU TESK1 TMEM169 TTC9B TULP3 TUT7 XG YTHDC1 ZC3HC1 ZNF234 ZNF492 ZNF836 ZSCAN1
Column: 41588_2024_1754_MOESM4_ESM.xlsx-Supplementary_Table_9I_-_diffNO-Unnamed_6

Genes (196): AAMP ADAMTSL5 ADARB1 AEN AK2 AKIP1 ANKRD61 ANXA4 AP5Z1 ARFRP1 ATP1A1 ATP5F1D ATP6V1B2 ATP6V1C2 BEX1 BIVM C21orf91 C3 C9orf57 CACNA1D CALHM5 CARD11 CASP9 CAV2 CCDC34 CCK CCKAR CD37 CDK15 CDK7 CEACAM3 CHD1 CIMIP2C CMSS1 COX6A2 COXFA4L3 CST6 CTSL CYSTM1 DEFB108B DEFB128 DIO3 DYNC1H1 EDC3 EGFL6 EGFLAM EIF1 ERCC6L2 ESYT1 ESYT2 F10 FABP3 FAHD2B FBXW9 FGF11 FILIP1L FKBP9 FRRS1L FZD4 GALK2 GART GDF7 GFY GJA8 GLDN GNG3 GRN GSTM5 H2AC21 H3C13 HLA-B HNRNPA2B1 INHBE IREB2 ITGA2 JAG1 KDM7A KIFC1 LAMTOR1 LCN15 LGALS2 LIMD2 LMBRD2 LYZL2 MAD1L1 MAN2A2 MCF2L MCIDAS MDFIC MKKS MOXD1 MPP1 MRPL17 MRPL49 MS4A12 MSH6 MYO1B NAIP NDC80 NHSL3 NKX2-6 NKX6-2 NOPCHAP1 NOTCH2NLA NPBWR2 NRIP1 OR10J5 OR10Q1 OR13C4 OR4D11 OR6C70 OTUD7B PCDHGA4 PCDHGA5 PCDHGB1 PCDHGB2 PCSK4 PDIA5 PHB1 PIP4P1 PLCD4 PLPBP PMP2 POLR2L PREX1 PRXL2B PTPRT QSOX1 RABAC1 RASEF RBAK-RBAKDN RBMXL1 REEP2 RHBDL1 RHBDL3 RIC8B RILPL1 RO60 ROS1 RSRC1 SACK1C SATB2 SCARB2 SCML2 SCRN2 SEMA3G SERF1A SETDB1 SH2D2A SLC16A13 SLC4A8 SLC71A1 SMIM5 SNRNP200 SNRNP25 SPTLC1 STARD5 STAU2 SULT1A1 SUPT20H SYNJ2BP TINF2 TMA16 TMEM141 TMEM238 TMIGD3 TNFRSF11B TONSL TRAPPC3L TRIM6-TRIM34 TSR2 TSTD1 TTLL11 TUBB4A TUSC1 TXNDC5 UBE2J2 UBE2O UCMA UCP3 ULK3 UNC5B VPS11 WNT9B WWC1 YEATS2 ZBTB7C ZC3HAV1 ZFP57 ZIM3 ZNF195 ZNF37A ZNF587B ZNF836 ZNF875 ZUP1
Column: 41588_2024_1754_MOESM4_ESM.xlsx-Supplementary_Table_9J_-_diffNO-Unnamed_4; 41588_2024_1754_MOESM4_ESM.xlsx-Supplementary_Table_9J_-_diffNO-Unnamed_5

Genes (196): AAMP ADAMTSL5 ADARB1 ADORA3 AEN AK2 AKIP1 ANKRD61 ANXA4 AP5Z1 ARFRP1 ATP1A1 ATP5F1D ATP6V1B2 ATP6V1C2 BEX1 BIVM C21orf91 C3 C9orf57 CACNA1D CALHM5 CARD11 CASP9 CAV2 CCDC34 CCK CCKAR CD37 CDK15 CDK7 CEACAM3 CHD1 CIMIP2C CMSS1 COX6A2 COXFA4L3 CST6 CTSL CYSTM1 DEFB108B DEFB128 DIO3 DYNC1H1 EDC3 EGFL6 EGFLAM EIF1 ERCC6L2 ESYT1 ESYT2 F10 FABP3 FAHD2B FBXW9 FGF11 FILIP1L FKBP9 FRRS1L FZD4 GALK2 GART GDF7 GFY GJA8 GLDN GNG3 GRN GSTM5 H2AC21 H3C13 HLA-B HNRNPA2B1 INHBE IREB2 ITGA2 JAG1 KDM7A KIFC1 LAMTOR1 LCN15 LGALS2 LIMD2 LMBRD2 LYZL2 MAD1L1 MAN2A2 MCF2L MCIDAS MDFIC MKKS MOXD1 MPP1 MRPL17 MRPL49 MS4A12 MSH6 MYO1B NAIP NDC80 NHSL3 NKX2-6 NKX6-2 NOPCHAP1 NPBWR2 NRIP1 OR10J5 OR10Q1 OR13C4 OR4D11 OR6C70 OTUD7B PCDHGA4 PCDHGA5 PCDHGB1 PCDHGB2 PCSK4 PDIA5 PHB1 PIP4P1 PLCD4 PLPBP PMP2 POLR2L PREX1 PRXL2B PTPRT QSOX1 RABAC1 RASEF RBAK-RBAKDN RBMXL1 REEP2 RHBDL1 RHBDL3 RIC8B RILPL1 RO60 ROS1 RSRC1 SACK1C SATB2 SCARB2 SCML2 SCRN2 SEMA3G SERF1A SETDB1 SH2D2A SLC16A13 SLC4A8 SLC71A1 SMG8 SMIM5 SNRNP200 SNRNP25 SPTLC1 STARD5 STAU2 SULT1A1 SUPT20H SYNJ2BP TINF2 TMA16 TMEM141 TMEM238 TNFRSF11B TONSL TRAPPC3L TRIM6-TRIM34 TSR2 TSTD1 TTLL11 TUBB4A TUSC1 TXNDC5 UBE2J2 UBE2O UCMA UCP3 ULK3 UNC5B VPS11 WNT9B WWC1 YEATS2 ZBTB7C ZC3HAV1 ZFP57 ZIM3 ZNF195 ZNF37A ZNF587B ZNF836 ZNF875 ZUP1
Column: 41588_2024_1754_MOESM4_ESM.xlsx-Supplementary_Table_9J_-_diffNO-Unnamed_6

Genes (33): ACTMAP ALDH6A1 ANKRD7 API5 ATN1 BHMT CCDC166 CISD3 CLDN34 CTDP1 DNAJC28 EMX1 FSCN2 HAP1 HMGN1 IHO1 LNP1 MAP6D1 MEA1 MTA1 MYO18A NR1D2 NRAS NT5C1B OAZ2 OR4D2 OST4 PDCD2L PRR13 PSMC3 RAB11B RRP8 SIRT4
Column: 41588_2024_1754_MOESM4_ESM.xlsx-Supplementary_Table_10A_-_diffN-Unnamed_4; 41588_2024_1754_MOESM4_ESM.xlsx-Supplementary_Table_10A_-_diffN-Unnamed_5

Genes (32): ACTMAP ALDH6A1 ANKRD7 API5 ATN1 BHMT CCDC166 CISD3 CTDP1 DNAJC28 EMX1 FSCN2 HAP1 HMGN1 IHO1 LNP1 MAP6D1 MEA1 MTA1 MYO18A NR1D2 NRAS NT5C1B OAZ2 OR4D2 OST4 PDCD2L PRR13 PSMC3 RAB11B RRP8 SIRT4
Column: 41588_2024_1754_MOESM4_ESM.xlsx-Supplementary_Table_10A_-_diffN-Unnamed_6

Genes (157): AAR2 ABRACL ACSBG2 ACTL6A ADAM11 ADNP AGAP9 ALX1 AMOTL2 AP3D1 ARC ASB6 ATXN2 B9D2 BBOF1 BRD9 BSDC1 BZW1 C11orf24 CARMIL3 CCDC82 CCL23 CCT8 CDK15 CDK7 CDKN2D CFDP1 CFL2 CHGA CIMIP2C CLCC1 CNOT12 CPSF4 CRKL CTC1 CXCL14 DMAC2 DNAJC4 DTWD1 EID2 EIF5A EPHX1 EPHX4 ETFDH EWSR1 FOXJ2 GDPGP1 GID8 GIT1 GJC1 GM2A GON7 GPR35 GRK2 HAUS4 HDHD2 HGH1 HOOK1 HUS1 ICE1 IFT140 INO80D INTS12 KCNK1 KIAA0825 KIF5A KRTAP22-2 LDAH LYRM9 MAJIN MALSU1 MANEAL MAPK1 MDM2 MGAT4B MICU3 MIPOL1 MMP1 MNT NEURL1B NMI NOL6 NPR2 NRSN1 NTAQ1 NUP155 OLIG3 OR4D1 OTUD3 PABPC1L PACSIN1 PCDHB1 PCYT2 PDK2 PGD PHLDA2 PLCB3 PLPP2 POLD2 PRELID3A PRPF4 PRRG2 PSRC1 RAB40B RASIP1 RBBP6 RBM20 RBM44 RBSN REXO5 RGS9 RIPPLY3 RIT1 RMP64 RNF126 RPS20 SCAMP5 SDR39U1 SERF2 SERPINA12 SETDB2 SLC51A SMARCAL1 SOS2 SP7 STAU1 STEEP1 SUCLG1 SYCP3 TAFAZZIN TBC1D16 TEX14 TICAM2 TLK1 TMEM129 TMEM158 TMEM50A TMOD2 TOB2 TOMM34 TRAPPC2B TSLIG1 UBE2Z ULK3 USP30 USP6 UTP3 VAMP4 VPS13B WDR55 ZC3H13 ZC3H4 ZFAND2B ZNF432 ZNF461 ZNF480 ZNF816
Column: 41588_2024_1754_MOESM4_ESM.xlsx-Supplementary_Table_10B_-_diffN-Unnamed_4; 41588_2024_1754_MOESM4_ESM.xlsx-Supplementary_Table_10B_-_diffN-Unnamed_5

Genes (154): AAR2 ABRACL ACSBG2 ACTL6A ADAM11 ADNP ALX1 AMOTL2 AP3D1 ARC ASB6 ATXN2 B9D2 BBOF1 BRD9 BSDC1 BZW1 C11orf24 CARMIL3 CCDC82 CCL23 CCT8 CDK15 CDK7 CDKN2D CFDP1 CFL2 CHGA CIMIP2C CLCC1 CNOT12 CPSF4 CRKL CTC1 CXCL14 DMAC2 DNAJC4 DTWD1 EID2 EIF5A EPHX1 EPHX4 ETFDH EWSR1 FOXJ2 GDPGP1 GID8 GIT1 GJC1 GM2A GON7 GPR35 GRK2 HAUS4 HDHD2 HGH1 HOOK1 HUS1 ICE1 IFT140 INO80D INTS12 ITGB3 KCNK1 KIAA0825 KIF5A KRTAP22-2 LDAH LYRM9 MAJIN MALSU1 MANEAL MAPK1 MDM2 MGAT4B MICU3 MIPOL1 MMP1 MNT NEURL1B NMI NOL6 NPR2 NRSN1 NTAQ1 NUP155 OLIG3 OR4D1 OTUD3 PABPC1L PACSIN1 PCDHB1 PCYT2 PDK2 PGD PHLDA2 PLCB3 PLPP2 POLD2 PRELID3A PRPF4 PRRG2 PSRC1 RAB40B RASIP1 RBBP6 RBM20 RBM44 RBSN RGS9 RIPPLY3 RIT1 RMP64 RNF126 RPS20 SCAMP5 SDR39U1 SERF2 SERPINA12 SETDB2 SLC51A SMARCAL1 SOS2 SP7 STAU1 STEEP1 SUCLG1 SYCP3 TBC1D16 TEX14 TICAM2 TLK1 TMEM129 TMEM158 TMEM50A TMOD2 TOB2 TOMM34 TSLIG1 UBE2Z ULK3 USP30 USP6 UTP3 VAMP4 VPS13B WDR55 ZC3H13 ZC3H4 ZFAND2B ZNF432 ZNF461 ZNF480 ZNF816
Column: 41588_2024_1754_MOESM4_ESM.xlsx-Supplementary_Table_10B_-_diffN-Unnamed_6

Genes (5): BABAM1 GNRH1 KLHL30 POTED TMEM100
Column: 41588_2024_1754_MOESM4_ESM.xlsx-Supplementary_Table_10C_-_diffN-Unnamed_4; 41588_2024_1754_MOESM4_ESM.xlsx-Supplementary_Table_10C_-_diffN-Unnamed_5; 41588_2024_1754_MOESM4_ESM.xlsx-Supplementary_Table_10C_-_diffN-Unnamed_6

Genes (114): ABTB1 AIRIM AKIP1 ALDH16A1 ALKBH7 ANKRD2 ANKRD29 APBB1 ASMTL B3GNT4 BAHD1 BBC3 BOD1 BOP1 C19orf67 CACUL1 CCAR1 CCDC62 CCDC87 CCL20 CCNP CD164 CD58 CD69 CEP44 CFAP77 CHMP6 CLINT1 CLK1 COL11A1 COPS7A DCXR DNAJB1 DNASE2 DNM1L ELK4 ESYT1 FOXJ1 GSTP1 HMCN1 HOXC11 HSPA4L HTR1D IL20RA JDP2 KAT8 KBTBD6 KCTD3 LIMK2 LPIN2 MAD1L1 MAP4K1 MAPKAP1 MARK2 MMEL1 MRPL40 MRPS9 MXRA7 NDUFAF1 NIPSNAP2 NLN NRN1L NSMCE2 NT5C3B NUP153 NUTM2F PABPC3 PCDHA10 PCDHA3 PCDHA4 PCDHA5 PCDHA6 PCDHA7 PCDHA8 PLCB3 PLIN5 POGZ PRSS3 RGS5 RPL19 SALL4 SHROOM2 SLC37A2 SLC5A7 SMIM28 SNRNP25 SPG7 STK32C STX4 SUOX SYPL2 TBC1D16 TCF25 TCHH TEF TFPI TIMM44 TMEM198 TMEM63C TRA2B TRH USP37 USP4 WFS1 WHRN ZBTB42 ZNF2 ZNF436 ZNF501 ZNF512 ZNF696 ZNF749 ZSCAN21 ZWILCH
Column: 41588_2024_1754_MOESM4_ESM.xlsx-Supplementary_Table_10D_-_diffN-Unnamed_4; 41588_2024_1754_MOESM4_ESM.xlsx-Supplementary_Table_10D_-_diffN-Unnamed_5

Genes (113): ABTB1 AIRIM AKIP1 ALDH16A1 ALKBH7 ANKRD2 ANKRD29 APBB1 ASMTL B3GNT4 BAHD1 BBC3 BOD1 BOP1 C19orf67 CACUL1 CCAR1 CCDC62 CCDC87 CCL20 CCNP CD164 CD58 CD69 CEP44 CFAP77 CHMP6 CLINT1 CLK1 COL11A1 COPS7A DCXR DNAJB1 DNASE2 DNM1L ELK4 ESYT1 FOXJ1 GSTP1 HMCN1 HOXC11 HSPA4L HTR1D IL20RA JDP2 KAT8 KBTBD6 KCTD3 LIMK2 LPIN2 MAD1L1 MAP4K1 MAPKAP1 MARK2 MMEL1 MRPL40 MRPS9 MXRA7 NDUFAF1 NIPSNAP2 NLN NRN1L NSMCE2 NT5C3B NUP153 NUTM2F PABPC3 PCDHA10 PCDHA3 PCDHA4 PCDHA5 PCDHA6 PCDHA7 PCDHA8 PLCB3 PLIN5 POGZ PRSS3 RGS5 RPL19 SALL4 SHROOM2 SLC37A2 SLC5A7 SNRNP25 SPG7 STK32C STX4 SUOX SYPL2 TBC1D16 TCF25 TCHH TEF TFPI TIMM44 TMEM198 TMEM63C TRA2B TRH USP37 USP4 WFS1 WHRN ZBTB42 ZNF2 ZNF436 ZNF501 ZNF512 ZNF696 ZNF749 ZSCAN21 ZWILCH
Column: 41588_2024_1754_MOESM4_ESM.xlsx-Supplementary_Table_10D_-_diffN-Unnamed_6

Genes (123): ABTB1 ACTR3B AIRIM ALDH16A1 ANKRD29 APBB1 ATP6V1H B3GNT4 BICDL1 BOD1 BOP1 C1orf105 C6orf163 CACUL1 CAND2 CCAR1 CCDC150 CCDC87 CCL20 CCNB1 CD164 CHMP6 DCAF12L1 DCXR DEFB135 DEUP1 DNAJB1 DNASE2 FOXJ1 GNPTAB GSTP1 GYPC HDLBP HRK HSPA4L HTR1D HTR3B IL20RA ITGA6 JDP2 KBTBD6 KCTD3 KCTD5 LIMK2 LONP2 LPIN2 LYPLA2 MAN1C1 MAP4K1 MAPKAP1 MARK2 MEIS2 METTL13 MLLT1 MMEL1 MRPL40 MRPS9 MXRA7 MZT2A NDUFAF1 NDUFB7 NECAP1 NIPSNAP2 NLN NSMCE2 NUP153 PABPC3 PBLD PCDHA5 PFKL PLCB3 POGZ PPP2R3B PRCP PRSS3 PRTN3 PSMA6 PSMD8 PTPRCAP PXDN RAP2C RGS5 RNPEP RPL19 RPL36A SCAP SENP6 SH2D7 SHROOM2 SLC2A3 SLC5A7 SPG7 SPRN SPTLC1 ST3GAL2 STX4 SYPL2 TBC1D16 TCHH TEDC1 TEF TFPI TIMM44 TMCO6 TRMT61A TXNDC11 TXNL4A UBE4A USP4 VIM WFS1 WHRN WIPI2 ZBTB42 ZC3HAV1L ZNF2 ZNF436 ZNF488 ZNF512 ZNF696 ZNF749 ZSCAN21 ZWILCH
Column: 41588_2024_1754_MOESM4_ESM.xlsx-Supplementary_Table_10E_-_diffN-Unnamed_4; 41588_2024_1754_MOESM4_ESM.xlsx-Supplementary_Table_10E_-_diffN-Unnamed_5; 41588_2024_1754_MOESM4_ESM.xlsx-Supplementary_Table_10E_-_diffN-Unnamed_6

Genes (94): ABCG4 ADARB1 AIRIM ARHGAP12 ASMTL ATG4B AZU1 BAIAP2L1 BANF1 BARX1 BBC3 BEND4 C4orf51 CASP9 CCDC159 CCDC88A CCK CD99 CDCA4 CEP85 CGRRF1 CHSY1 CPT1A CREB3L4 CRYZL1 CST6 DCTN1 DEK DRC1 EDRF1 FAM174B FAM234A FEZF2 FOXN1 FRRS1L GSTP1 HOXD9 IGFBP5 IMPA2 ISG20L2 KAT6B KCNQ1 KPNA3 MAP3K13 MARK2 MED10 NCS1 NDUFAF1 NDUFAF8 NOC4L P2RY8 PABPC1L PDSS2 PGLYRP1 PHB1 PHPT1 PITPNM2 PKMYT1 PNMA8A POGZ PPP2R3B PRCP PRKAB2 PRKD2 PRSS3 RAB3GAP1 RAB8B SAYSD1 SIPA1L3 SLC25A39 SLC37A2 SLC39A3 SLC41A2 SLC4A8 SNX25 SPATA4 STX4 STXBP3 TLE2 TMCO6 TOR1AIP1 TRAPPC3L TRAPPC4 TSLIG3B TSPAN2 TTC19 TUBA3C TUBGCP3 UBE2D2 VAMP7 WDR59 XCL1 ZNF619 ZNF69
Column: 41588_2024_1754_MOESM4_ESM.xlsx-Supplementary_Table_10F_-_diffN-Unnamed_4; 41588_2024_1754_MOESM4_ESM.xlsx-Supplementary_Table_10F_-_diffN-Unnamed_5

Genes (95): ABCG4 ADARB1 AIRIM ARHGAP12 ASMTL ATG4B AZU1 BAIAP2L1 BANF1 BARX1 BBC3 BEND4 C4orf51 CASP9 CCDC159 CCDC88A CCK CD99 CDCA4 CEP85 CFB CGRRF1 CHSY1 CPT1A CREB3L4 CRYZL1 CST6 DCTN1 DEK DRC1 EDRF1 FAM174B FAM234A FEZF2 FOXN1 FRRS1L GSTP1 HOXD9 IGFBP5 IMPA2 ISG20L2 KAT6B KCNQ1 KPNA3 MAP3K13 MARK2 MED10 NCS1 NDUFAF1 NDUFAF8 NOC4L P2RY8 PABPC1L PDSS2 PGLYRP1 PHB1 PHPT1 PITPNM2 PKMYT1 PNMA8A POGZ PPP2R3B PRCP PRKAB2 PRKD2 PRSS3 RAB3GAP1 RAB8B SAYSD1 SIPA1L3 SLC25A39 SLC37A2 SLC39A3 SLC41A2 SLC4A8 SNX25 SPATA4 STX4 STXBP3 TLE2 TMCO6 TOR1AIP1 TRAPPC3L TRAPPC4 TSLIG3B TSPAN2 TTC19 TUBA3C TUBGCP3 UBE2D2 VAMP7 WDR59 XCL1 ZNF619 ZNF69
Column: 41588_2024_1754_MOESM4_ESM.xlsx-Supplementary_Table_10F_-_diffN-Unnamed_6

Genes (40): BBC3 CASQ1 CHP1 CIAPIN1 CUL3 DCLRE1A DEGS1 DGKA EFCAB3 EGR4 F2R GHITM H2AC11 IDH3A KAT5 KAT6A KDM6A MAFA MCRS1 MED19 MINDY1 MLKL MRPL54 NDOR1 NELFCD OVCA2 PAPOLA PRDX6 PSAT1 RAB28 SMURF1 ST7L SYF2 TCAIM TESK1 TMEM128 TMEM141 TP53INP2 USP16 ZMAT2
Column: 41588_2024_1754_MOESM4_ESM.xlsx-Supplementary_Table_10G_-_diffN-Unnamed_4; 41588_2024_1754_MOESM4_ESM.xlsx-Supplementary_Table_10G_-_diffN-Unnamed_5; 41588_2024_1754_MOESM4_ESM.xlsx-Supplementary_Table_10G_-_diffN-Unnamed_6

Genes (13): AR AWAT1 CHIC1 DGAT2L6 EDA2R HDAC8 HEPH MAGEE1 MAGEE2 NEXMIF SLC7A3 TEX11 ZCCHC13
Column: 41588_2024_1754_MOESM4_ESM.xlsx-Supplementary_Table_11_-_XqInv-Unnamed_15

Genes (34): ADCY6 ADNP BCL6 CD52 CHCHD7 DNAJB4 EPHA7 FGF17 FIGN GOT2 IKZF2 IL27 IP6K2 KCNJ1 KCTD4 LOX NCDN PHC2 PHF21A PLAG1 PPP1CC RBM24 RELCH RWDD1 SCNN1A SLC7A8 SMOX SPTBN1 SREK1 TIMM8A TNS2 TRIM63 TXNIP ZMYND8
Column: 41588_2024_1754_MOESM4_ESM.xlsx-Supplementary_Table_13_-_AR_Tar-Supplementary_Table_13_AR_target_genes

Genes (38): ADCY6 ADNP BCL6 CD52 CFAP65 CHCHD7 CIART DNAJB4 EPHA7 FGF17 FIGN GOT2 IKZF2 IL27 IP6K2 KCNJ1 KCTD4 LARP4 LOX NCDN PHC2 PHF21A PLAG1 PPP1CC RBM24 RELCH RWDD1 SCNN1A SLAIN1 SLC7A8 SMOX SPTBN1 SREK1 TIMM8A TNS2 TRIM63 TXNIP ZMYND8
Column: 41588_2024_1754_MOESM4_ESM.xlsx-Supplementary_Table_13_-_AR_Tar-Unnamed_2

Genes (5): ADAP2 ATAD5 CRLF3 RNF135 TEFM
Column: 41588_2024_1754_MOESM4_ESM.xlsx-Supplementary_Table_14_-_CONICS-Unnamed_1

Genes (11): DDX3Y EIF1AY KDM5D PCDH11Y RPS4Y1 RPS4Y2 TBL1Y TMSB4Y USP9Y UTY ZFY
Column: 41588_2024_1754_MOESM4_ESM.xlsx-Supplementary_Table_14_-_CONICS-Unnamed_2

Genes (497): ACAT2 ACOT7 ACSM3 ACTB ADGRG6 ADK AIF1 ALKBH5 ALYREF ANKRD28 ANP32E ANXA1 ARHGAP11A ARHGDIB ARMH1 ARPC3 ARPC4 ASF1B ASPM ATAD2 ATAD3A ATAD5 ATP5MC1 ATPAF2 AVP B2M BCAP29 BEX2 BEX4 BIRC5 BLM BLOC1S1 BRCA1 BRCA2 BRI3BP BRIP1 BST2 BUB1 BUB1B C1QBP C1QTNF4 C9orf40 CALR CARHSP1 CBX5 CCDC138 CCDC14 CCDC15 CCDC152 CCDC167 CCDC42 CCNB2 CCNE2 CD164 CD320 CD37 CD48 CD52 CD99 CDC45 CDC6 CDCA5 CDCA7 CDH9 CDK1 CDK2 CDK4 CDT1 CENPF CENPH CENPK CENPL CENPM CENPQ CENPU CENPW CEP152 CFL1 CHAF1A CHAF1B CHCHD2 CHEK1 CIP2A CKS1B CLDN10 CLEC11A CLSPN CMTM8 CNOT11 COLGALT1 COMMD6 CORO1A CORO1C COX7B COX8A CRABP1 CRHBP CRIP1 CRLF3 CRYGD CTNNAL1 CTPS1 CYBA CYTL1 DBI DCTPP1 DDX11 DDX39A DDX3Y DEK DHFR DHRSX DIAPH3 DNA2 DNAJC9 DNMT1 DRG2 DSCC1 DSN1 DTL DUSP1 DUT DYNC2I2 E2F1 EEF1E1 EGFL7 EIF1AY EIF3A EIF3E EIF4A2 EIF5A ELP5 EPHX1 ERH ESCO2 EVL EZH2 FABP5 FAM111B FAM161A FANCD2 FANCI FAU FBXO5 FEN1 FLII FN3KRP FTL FUS FXYD5 GAPDH GBP4 GGA2 GGH GID4 GINS1 GINS2 GINS3 GINS4 GMNN GMPS GNAI1 GRPEL1 GSTM3 GSTM5 GSTO2 GTSF1 GUSB H1-0 H2AZ1 HAT1 HAUS1 HAUS5 HAUS6 HCST HELLS HIRIP3 HLA-DPA1 HLA-DPB1 HLA-DRA HLA-DRB1 HLA-E HMGB1 HMGB2 HMGN2 HNRNPA2B1 HNRNPAB HNRNPD HNRNPU HOPX HSD17B11 HSP90AA1 HSP90AB1 HSPA8 HSPE1 IDH2 IFT25 IGFBP7 IGLL1 IL18 IL2RG ITM2B ITM2C KCNK17 KDM5D KIF15 KIF20B KNL1 KNTC1 KRT18 KRT8 LAPTM4B LDHA LEPROT LIG1 LIMCH1 LMNB1 LSP1 LST1 LYL1 MAD2L1 MALRD1 MCM10 MCM2 MCM3 MCM4 MCM5 MCM6 MCM7 MCOLN1 MED9 MIEF2 MIF MKI67 MLEC MLLT3 MMS22L MND1 MRPL11 MRPS26 MSH6 MT-CO1 MT-CYB MT-ND5 MT1X MTLN MYBL2 MYC MYCN MYL12B NACA NASP NBL1 NCAPD3 NCAPG NCAPG2 NCAPH2 NDFIP1 NDUFAF8 NDUFB11 NDUFB3 NEFH NEURL1 NFIB NIBAN1 NOP53 NOP58 NPDC1 NRDE2 NRIP1 NSA2 NT5DC2 NUBP2 NUCB2 NUCKS1 NUCLEOLIN NUDT1 NUDT8 NUSAP1 NXT2 OAZ1 ODC1 ORC6 PA2G4 PAQR4 PCDH17 PCDH9 PCLAF PCNA PDIA6 PDZK1IP1 PEMT PFDN5 PFN1 PGAM1 PIGX PKMYT1 PLAC8 PM20D2 PNRC1 POC1A POLA2 POLD3 POLE3 POLQ POLR2E POLR2J POMC PPIA PPIB PPM1G PRADC1 PRC1 PRDX1 PRIM1 PRKDC PRPSAP2 PRSS21 PSMA3 PSMA7 PSMC3 PSMC3IP PTMA PTPRE PTPRN2 PXMP2 RAB27B RACK1 RAD18 RAD51AP1 RAI1 RAMP1 RAN RANBP1 RASD1 RBBP8 RBFA RBPMS RFC2 RFC3 RFC4 RFC5 RFWD3 RGL4 RHEX RHOH RIF1 RMI2 RNF135 RPA3 RPL11 RPL12 RPL13 RPL13A RPL21 RPL27A RPL30 RPL34 RPL35A RPL36 RPLP1 RPN1 RPS16 RPS18 RPS27 RPS3A RPS4Y1 RPS6 RRM1 RRM2 RRP7A RSL1D1 S100A4 SASS6 SCHIP1 SEC61B SERPINE2 SET SFPQ SGO1 SIVA1 SKA3 SLBP SLC1A5 SLC25A5 SLC25A6 SLC29A1 SLITRK5 SMC1A SMC2 SMC3 SMIM24 SMIM26 SNRNP25 SNRNP40 SNRPA1 SNRPB SNRPD1 SNRPD3 SNRPE SNRPG SPC24 SPC25 SPCS3 SPESP1 SPINK2 SREBF1 SRSF1 SRSF10 SRSF2 SRSF5 SRSF7 SSRP1 ST13 STAP1 STMN1 SUPT16H SUZ12 SVIP SYF2 SYPL1 TBXAS1 TCEAL2 TCF19 TEDC1 TEDC2 TEFM TESC TFDP1 TIMELESS TIMP1 TIPIN TK1 TKT TM4SF1 TMA7 TMEM121 TMEM160 TMEM97 TMPO TMSB10 TMSB4X TMSB4Y TNFSF13B TOM1L2 TOMM40 TOP2A TOP3A TOPBP1 TPI1 TPM2 TPM4 TPT1 TPX2 TRIP13 TSC22D3 TSPO TSTD1 TTF2 TUBA1B TUBB TUBB4B TUBG1 TVP23B TXNIP TYMS UBA2 UBE2C UBE2N UBE2T UBXN1 UCHL1 UHRF1 UNG UQCRQ USP1 UTY VAMP8 VPS29 VRK1 WASF3 WASHC1 WDHD1 WDR5 WDR76 WEE1 XRCC2 XRCC5 YBX1 YDJC YPEL3 YWHAQ ZFP36L2 ZFY ZGRF1 ZNF93 ZWINT
Column: 41588_2024_1754_MOESM4_ESM.xlsx-Supplementary_Table_15_-_DE_gen-Unnamed_5

Genes (6): ADAP2 ATAD5 CRLF3 NF1 RNF135 TEFM
Column: 41588_2024_1754_MOESM4_ESM.xlsx-Supplementary_Table_18A_-_UK_Bi-Unnamed_1

Genes (17): ALKBH5 ATPAF2 DRG2 FLII GID4 LLGL1 MED9 PEMT PRPSAP2 RAI1 RASD1 SHMT1 SMCR8 SREBF1 TOM1L2 TOP3A TVP23B
Column: 41588_2024_1754_MOESM4_ESM.xlsx-Supplementary_Table_18B_-_UK_Bi-Unnamed_1

Genes (5): AR CHIC1 EDA2R HDAC8 SLC7A3
Column: 41588_2024_1754_MOESM4_ESM.xlsx-Supplementary_Table_18C_-_UK_Bi-Unnamed_1

Genes (13): CD14 CD19 CD2 CD34 CD38 CD4 CD7 CD8A GYPA IL3RA MME NCAM1 THY1
Column: 41588_2024_1754_MOESM4_ESM.xlsx-Supplementary_Table_19_-_Antibo-Supplementary_Table_19_Antibody_panel_used_to_identify_8_distinct_HSPCs_using_FACS

Paper: PMC11176070 (part 2 of 2)
